Source: Rummagene, which extracts columns of genes from supplementary tables. Genes are given as human symbols even where the study used another organism, and not in the table's order.

Genes (5): ELANE DMPK OCA2 CP NRG1
Column: fvets-07-615086.nxml--Nutrient_levels

Paper: PMC7844198
